Paper: PMC5766576
Source: Rummagene, which extracts columns of genes from supplementary tables. Genes are given as human symbols even where the study used another organism, and not in the table's order.

Column: 41598_2017_Article_18973.nxml--Cytokine
Genes (5): IL10, IL2, IL4, IL6, IL17A
